Gene lists read by software from the paper's tables and supplementary files (Rummagene). Names were converted to human gene symbols, whatever the organism studied; row order is not kept.

Genes (8): ACAN, ADAMTS17, CDH13, GRID1, IL4, OCA2, PREP, SLC45A2
Column: evx118_SuppTable.docx-5-Associated_gene
Caption: genome-wide SNP typing using the Affymetrix 6.0 array. The sample information is listed in **supplementary table S1**  Click here for additional data file

Paper: PMC5597900
